Paper: PMC11203632
Gene lists read by software from the paper's tables and supplementary files (Rummagene). Names were converted to human gene symbols, whatever the organism studied; row order is not kept.

Column: ijms-25-06462.nxml-Table_2-Gene
Genes (8): ACTB, ANXA1, CPS1, FOSB, IGF2, ITGA8, SPOCK1, UCP2
